Source: Rummagene, which extracts columns of genes from supplementary tables. Genes are given as human symbols even where the study used another organism, and not in the table's order.

Genes (18): DSG2, BAG3, MYH7, FBN1, KCNH2, DSP, MYBPC3, TNNT2, TNNI3, PKP2, SCN5A, PLN, KCNQ1, LMNA, TTN, GLA, DSC2, RYR2
Column: 41525_2021_Article_211.nxml--Gene; 41525_2021_211_MOESM1_ESM.xlsx-Sheet1-GENE
Caption: detected 89 different variants meeting our inclusion criteria in the 25 disease-associated genes (Table **3**)  Pathogenic or deleterious variants in genes associated with inherited cardiovascular disorders among 13,131 asymptomatic individuals aged 70 years and older without a history of cardiovascular eventsHypertrophic cardiomyopathy (MYBPC3, MYH7, TNNI3, TNNT2, TPM1, ACTC1, MYL2, MYL3, GLA), N = 24 carriersMYBPC3MYH7TNNI3TNNT2GLADilated cardiomyopathy (TTN-truncating, LMNA, RBM20, PLN, BAG3, FLNC), N = 29 carriersTTNLMNAPLNBAG3Arrhythmogenic right-ventricular cardiomyopathy (PKP2, DSP, DSC2, DSG2, TMEM43), N = 22 carriersPKP2DSPDSC2DSG2Catecholaminergic polymorphic ventricular tachycardia (RYR2), N = 4 carriersRYR2Marfan syndrome and familial thoracic aortic aneurysms and dissections (FBN1), N = 1 carrierFBN1Familial long-QT syndrome types 1,2, and 3 (KCNQ1, KCNH2, SCN5A), N = 39 carriersKCNQ1KCNH2SCN5A

Paper: PMC8209162
